Paper: PMC6850928
Gene lists read by software from the paper's tables and supplementary files (Rummagene). Names were converted to human gene symbols, whatever the organism studied; row order is not kept.

Column: JCMM-23-8246.nxml--Gene
Caption: The systematic database searching returned **2**  Positive sites on the Wnt signalling pathway‐related genesBCL9LRP6SOSTFMN2FRZBCOL11A1WNT16WISP1LRP5ANP32AGREM1
Genes (11): ANP32A, BCL9, CCN4, COL11A1, FMN2, FRZB, GREM1, LRP5, LRP6, SOST, WNT16
